Paper: PMC6277379
Source: Rummagene, which extracts columns of genes from supplementary tables. Genes are given as human symbols even where the study used another organism, and not in the table's order.

Column: 41598_2018_35776_MOESM2_ESM.xlsx-ANOVA-result-new-PermutBased-Gene_names; 41598_2018_35776_MOESM2_ESM.xlsx-ANOVA-result-new-PermutBased-Gene_names_1
Caption: for at least five valid values in at least one group (see Supplementary Table **ST2**)  Supplementary Table ST2
Genes (1027): A1BG, A2M, AARS1, ABHD10, ABHD14B, ACADM, ACADVL, ACAT1, ACAT2, ACLY, ACO1, ACO2, ACP1, ACTN1, ACTN4, ACTR1A, ACTR1B, ACTR2, ACTR3, ACY1, ADH1B, ADH1C, ADH5, ADH7, ADIRF, ADK, ADPRS, ADSS2, AGA, AGL, AGR2, AGR3, AGT, AHCY, AHCYL2, AHNAK, AHSA1, AHSG, AIMP1, AIMP2, AK1, AK2, AKR1A1, AKR1B1, AKR1B10, AKR1C1, AKR1C2, AKR1C3, AKR7A2, ALAD, ALCAM, ALDH1A1, ALDH2, ALDH3A1, ALDH3B1, ALDH7A1, ALDH9A1, ALDOA, ALDOC, ALOX15, ALYREF, AMBP, ANK3, ANP32A, ANP32B, ANP32E, ANXA1, ANXA11, ANXA3, ANXA5, AP1B1, AP1G1, APEH, APEX1, API5, APOA1, APOA2, APOA4, APOC1, APOD, APOH, APRT, ARCN1, ARF4, ARHGAP1, ARHGAP18, ARHGDIA, ARHGDIB, ARL3, ARPC1B, ARPC2, ARPC3, ARPC4, ARPC5, ARPC5L, ASAH1, ASL, ASRGL1, ASS1, ATIC, ATOX1, ATP1A1, ATP1B1, ATP5F1A, ATP5F1B, ATP6V1A, ATP6V1B2, ATP6V1E1, AZGP1, AZU1, B2M, B4GALT1, BANF1, BASP1, BKGD, BLVRA, BLVRB, BOLA2, BPIFA1, BPIFB1, BPIFB2, BPIFB4, BROX, BTD, BTF3, BTF3L4, BUB3, C1QB, C1QBP, C1QC, C1R, C3, C4A, C4B, C4BPA, C5, C6, C6orf58, C8B, C8G, C9, CA2, CAB39, CALM1, CALML5, CALR, CALU, CAND1, CANT1, CANX, CAP1, CAPG, CAPN1, CAPN2, CAPNS1, CAPS, CAPZA1, CAPZA2, CAPZB, CARHSP1, CASP3, CASP7, CAST, CAT, CBR1, CBR3, CBX3, CCAR2, CCT2, CCT3, CCT4, CCT5, CCT6A, CCT7, CCT8, CD14, CD44, CD55, CD59, CD5L, CD81, CD9, CDA, CDC37, CDC42, CDH1, CDV3, CEACAM5, CEACAM6, CES1, CFB, CFH, CFI, CFL1, CHI3L2, CHL1, CHMP5, CIB1, CIRBP, CKB, CKMT1A, CLIC1, CLIC6, CLINT1, CLTC, CLU, CMAS, CMPK1, CNDP2, CNN2, CNN3, COMT, COPA, COPB1, COPB2, COPG1, COPS2, CORO1A, CORO1B, CORO1C, CORO7, COTL1, CP, CPE, CPNE3, CPPED1, CRIP2, CRISP3, CRYM, CRYZ, CS, CSE1L, CSK, CSRP1, CST1, CST3, CST4, CST5, CSTA, CSTB, CTBS, CTNNA1, CTSB, CTSC, CTSD, CTSG, CTSH, CTSS, CTSZ, CTTN, CUTA, CXCL17, CYB5R2, CYCS, CYFIP1, CYRIB, CZIB, DAG1, DARS1, DBI, DBNL, DCPH1, DCPS, DCTN2, DDAH1, DDAH2, DDB1, DDI2, DDX1, DDX17, DECR1, DERA, DHX9, DLD, DMBT1, DNAJA4, DNAJB1, DNASE2, DNM2, DNPEP, DNPH1, DPCD, DPP3, DSTN, DYNC1H1, DYNC1I2, DYNLRB1, ECHS1, ECI1, EEF1B2, EEF1D, EEF1G, EEF2, EFHD2, EHD1, EHD4, EIF2S1, EIF2S2, EIF3A, EIF3B, EIF3G, EIF3I, EIF4A1, EIF4G1, EIF4H, EIF5, EIF6, ELANE, EML2, EML4, ENO1, ENO2, ENOPH1, EPB41L1, EPPK1, EPRS1, ERICH3, ERP29, ESD, ETF1, ETFA, ETFB, ETHE1, EWSR1, EZR, F12, F2, F5, FABP5, FAM3B, FAM3D, FARSB, FASN, FBP1, FCGBP, FDPS, FDXR, FGA, FGB, FGG, FH, FKBP1A, FKBP2, FKBP3, FLII, FLNA, FLNB, FN1, FNTA, FOLR1, FTH1, FTL, FUBP1, FUCA1, FUS, G3BP1, G6PD, GAA, GALE, GALM, GALNT6, GANAB, GAPDH, GAPVD1, GART, GBE1, GC, GCHFR, GCLC, GCLM, GDI1, GDI2, GET3, GFPT1, GFUS, GGCT, GGH, GLIPR2, GLO1, GLOD4, GLRX, GLRX3, GLUL, GMDS, GMPPA, GMPPB, GNAI2, GNB2, GNPDA2, GNPNAT1, GNS, GOLM1, GORASP2, GOT1, GOT2, GP2, GPD1L, GPI, GPX1, GPX2, GPX3, GRHPR, GRN, GSN, GSR, GSS, GSTA1, GSTK1, GSTM2, GSTO1, GSTP1, GSTT1, GUSB, H4C1, HADH, HADHA, HADHB, HARS1, HBA1, HBB, HCLS1, HDGF, HDLBP, HEBP2, HEXA, HEXB, HIBADH, HINT1, HINT2, HK1, HMGB1, HMGB2, HMGB3, HNRNPA0, HNRNPA2B1, HNRNPA3, HNRNPAB, HNRNPD, HNRNPDL, HNRNPF, HNRNPH1, HNRNPH2, HNRNPH3, HNRNPK, HNRNPL, HNRNPM, HNRNPR, HNRNPU, HNRNPUL1, HNRNPUL2, HP, HPRT1, HPX, HRG, HSD17B10, HSP90AA1, HSP90AB1, HSP90B1, HSPA2, HSPA4, HSPA4L, HSPA5, HSPA8, HSPA9, HSPB1, HSPD1, HSPE1, HSPH1, HTRA1, HYOU1, IDE, IDH1, IDH2, IDH3A, IFT25, IFT27, IGFBP2, IGFBP7, IL18, ILF2, ILF3, IMPA1, IMPDH2, IPO5, IQGAP1, ISOC1, ISYNA1, ITIH1, ITIH2, ITIH4, ITLN1, ITLN2, JCHAIN, JPT1, JUP, KARS1, KCTD12, KHDRBS1, KHSRP, KIF21A, KLK11, KNG1, KPNB1, KRT18, KRT19, KYNU, LACRT, LAMP2, LANCL1, LAP3, LASP1, LCN1, LCN15, LCN2, LCP1, LDHA, LDHB, LGALS1, LGALS3, LGALS3BP, LGALS7, LIMA1, LMNA, LMNB1, LMO7, LPO, LRBA, LRG1, LRRC47, LRRFIP1, LSM2, LSP1, LTA4H, LTF, LXN, LYPLA1, LYPLA2, LYZ, LZTFL1, MACROH2A1, MANF, MAP1A, MAP2K2, MAP4, MAPK1, MAPRE1, MAT2A, MAT2B, MATR3, MB, MCTS1, MDH1, MDH2, MIA, MIF, MLF1, MMP10, MMP9, MNDA, MPI, MPO, MPST, MSLN, MSMB, MSN, MTAP, MTHFD1, MTPN, MUC1, MUC16, MUC2, MUC4, MUC5AC, MUC5B, MVP, MX1, MYCBP, MYG1, MYH14, MYH9, MYL6, NACA, NAE1, NAGK, NAGLU, NAMPT, NANS, NAP1L1, NAP1L4, NAPRT, NARS1, NAXE, NEDD8, NHERF1, NIBAN1, NIBAN2, NIT1, NIT2, NONO, NPC2, NPEPL1, NPEPPS, NPM1, NQO1, NQO2, NSF, NSFL1C, NT5C2, NT5C3A, NT5DC1, NUCB1, NUCB2, NUCLEOLIN, NUDC, NUDT21, NUDT5, NUTF2, OLA1, ORM1, ORM2, OSBP, OSCP1, OSTF1, OTUB1, OXCT1, P4HB, PA2G4, PABPC1, PADI4, PAFAH1B1, PAFAH1B2, PAICS, PAK2, PAM, PAPSS1, PARK7, PCBD1, PCBP1, PCBP2, PCMT1, PDCD4, PDCD6IP, PDIA3, PDIA4, PDIA6, PDLIM1, PDLIM5, PDXDC1, PDXK, PEBP1, PEBP4, PFDN2, PFKL, PFKP, PFN1, PFN2, PGAM1, PGD, PGK1, PGLS, PGLYRP2, PGM1, PGM2, PGM2L1, PHGDH, PHYHD1, PI3, PIGR, PIN1, PIP, PIR, PITPNA, PITPNB, PKM, PLBD1, PLEC, PLG, PLIN3, PLS1, PLS3, PLTP, PMM2, PNP, PNPO, PODXL, PPA1, PPA2, PPIA, PPIB, PPIC, PPIL3, PPL, PPP1CB, PPP2CA, PPP2R1A, PRB1, PRB3, PRB4, PRDX1, PRDX2, PRDX3, PRDX4, PRDX5, PRDX6, PREP, PRKAR2A, PRKCSH, PRKDC, PRMT1, PRMT5, PROM1, PRPF19, PRPSAP1, PRR4, PRRC1, PRSS8, PRTN3, PSAP, PSCA, PSMA1, PSMA2, PSMA3, PSMA4, PSMA5, PSMA6, PSMA7, PSMB1, PSMB10, PSMB2, PSMB3, PSMB4, PSMB8, PSMC1, PSMC2, PSMC3, PSMC4, PSMC5, PSMC6, PSMD1, PSMD11, PSMD12, PSMD13, PSMD2, PSMD3, PSMD4, PSMD5, PSMD6, PSMD7, PSMD8, PSMD9, PSME1, PSME2, PSPC1, PTBP1, PTGES3, PTGR1, PTGR2, PTPA, PTPN6, PTRHD1, PURA, PYCARD, PYGB, PYGL, PYM1, QSOX1, RAB14, RAB1A, RAB2A, RAB5C, RAB7A, RAC2, RACK1, RAD23B, RAN, RANBP1, RAP1B, RARRES1, RARS1, RBBP9, RBKS, RBM3, RBP1, RBP4, RCC1, RCN1, RHOA, RNASE1, RNASE2, RNASE3, RNASE4, RNASET2, RNH1, RNPEP, RO60, RPA3, RPIA, RPL10, RPL10A, RPL11, RPL12, RPL13, RPL17, RPL18, RPL22, RPL24, RPL27A, RPL3, RPL30, RPL38, RPL4, RPL5, RPL6, RPL7, RPL7A, RPLP1, RPLP2, RPS12, RPS14, RPS15A, RPS16, RPS17, RPS18, RPS19, RPS2, RPS20, RPS21, RPS25, RPS27, RPS3, RPS3A, RPS4X, RPS5, RPS6, RPS7, RPS8, RPS9, RPSA, RRBP1, RSPH1, RSPH4A, RSPH9, RTCB, RUVBL1, RUVBL2, S100A11, S100A12, S100A13, S100A14, S100A4, S100A6, S100A8, S100A9, SAMHD1, SARNP, SCGB1A1, SCGB1D2, SCGB2A1, SCIN, SCP2, SCPEP1, SCRN1, SCRN2, SDCBP, SDF4, SDHA, SEC13, SEC14L3, SEC31A, SELENBP1, SEPTIN9, SERBP1, SERPINA1, SERPINA3, SERPINA4, SERPINA6, SERPINB1, SERPINB10, SERPINB3, SERPINB4, SERPINB5, SERPINB6, SERPINC1, SERPINF1, SERPINF2, SERPING1, SF3A1, SF3B1, SF3B2, SF3B3, SFN, SFPQ, SH3BGRL, SH3BGRL3, SKP1, SLPI, SMS, SNCA, SND1, SNRPA1, SNRPD2, SNRPD3, SNU13, SNX3, SOD1, SOD2, SORD, SPRR1B, SPRR3, SPTAN1, SPTBN1, SRI, SRP14, SRSF1, SRSF5, SRSF7, SSB, STARD10, STAT1, STATH, STIP1, STK24, STMN1, STRAP, SUB1, SUCLG1, SUCLG2, SUMF2, SYNCRIP, TACSTD2, TAGLN2, TALDO1, TARDBP, TARS1, TBCA, TCN1, TCP1, TES, TF, TFF1, TFF3, TGM2, TIMP1, TJP2, TKFC, TKT, TLN1, TMOD3, TMPO, TOM1, TPD52, TPD52L2, TPI1, TPM3, TPM4, TPP1, TPP2, TPPP3, TPT1, TRIM25, TRIM28, TSN, TSPAN1, TST, TSTD1, TTLL12, TTN, TTR, TUBA1C, TUBA4A, TUBB, TUBB2A, TUBB4B, TUBB8, TUFM, TWF1, TWF2, TXN, TXN2, TXNDC17, TXNDC5, TXNL1, TXNRD1, TYMP, U2AF2, UBA1, UBA3, UBA6, UBE2L3, UBE2M, UBE2V1, UCHL3, UFM1, UGDH, UGP2, USO1, USP14, USP5, VASP, VAT1, VCL, VCP, VIM, VMO1, VPS26A, VPS35, VPS4B, VTN, VWA5A, WARS1, WDR1, WDR54, WFDC2, XPNPEP1, XPO1, XRCC5, XRCC6, YARS1, YBX1, YWHAB, YWHAE, YWHAG, YWHAH, YWHAQ, YWHAZ, ZG16B, ZYX
